Paper: PMC9102921
Gene lists read by software from the paper's tables and supplementary files (Rummagene). Names were converted to human gene symbols, whatever the organism studied; row order is not kept.

Column: cancers-14-02315.nxml--Marker
Genes (12): PDGFRA, MYC, MAP2K1, MAP3K8, PTEN, RAC1, NRAS, MAP2K2, IGF1R, GNAQ, PDGFRB, MITF
